Paper: PMC11926685
Source: Rummagene, which extracts columns of genes from supplementary tables. Genes are given as human symbols even where the study used another organism, and not in the table's order.

Column: mmc1.pdf-0-ID
Genes (13): ANKRD11, BBS9, C2, C3, C5, C7, CD1A, CD2, CD27, CD4, CD6, PLAC8, SLC25A5
